Gene lists read by software from the paper's tables and supplementary files (Rummagene). Names were converted to human gene symbols, whatever the organism studied; row order is not kept.

Genes (7): KPNA2, KPNA1, KPNA4, KPNB1, KPNA6, KPNA3, KPNA5
Column: viruses-14-02468.nxml--Antibody_Name; viruses-14-02468.pdf-1-Antibody_Name
Caption: 60 min at room temperature and then incubated with the primary antibodies presented in **Table 2**  Primary antibodies for Western blottingKPNA1KPNA2KPNA3KPNA4KPNA5KPNA6KPNB1Lamin B1

Genes (9): HPRT1, KPNA3, KPNA5, KPNA1, KPNB1, KPNA2, KPNA7, KPNA4, KPNA6
Column: viruses-14-02468.pdf-0-Gene

Paper: PMC9695645
